Paper: PMC4227423
Gene lists read by software from the paper's tables and supplementary files (Rummagene). Names were converted to human gene symbols, whatever the organism studied; row order is not kept.

Column: mmr-10-06-2868.nxml--Gene_symbol
Caption: P=0.094505 with degrees of node estimated at 90, 88, 62, 53 and 45, respectively (**Table IV**)  Information on the hub genes in the PPI networkTRAF6ATN1ITGB1FXR2IKBKG
Genes (5): IKBKG TRAF6 ATN1 ITGB1 FXR2
